Gene lists read by software from the paper's tables and supplementary files (Rummagene). Names were converted to human gene symbols, whatever the organism studied; row order is not kept.

Genes (6): ALB, COL1A1, FGB, OAF, SERPINA1, UMOD
Column: thnov13p3188s1.pdf-27-Protein_name
Caption: Supplementary experimental procedures, supplementary results and discussion, and MS/MS identification of metabolites and peptides  Click here for additional data file

Genes (6): AMBP, FH, IGF2, SERPINA1, SERPINC1, VDAC2
Column: thnov13p3188s1.pdf-28-VDAC1
Caption: Supplementary experimental procedures, supplementary results and discussion, and MS/MS identification of metabolites and peptides  Click here for additional data file

Paper: PMC10283058
